Paper: PMC12768404
Source: Rummagene, which extracts columns of genes from supplementary tables. Genes are given as human symbols even where the study used another organism, and not in the table's order.

Column: RA-016-D5RA09017B-s001.pdf-9-C4
Genes (6): C9 C4A C5 C6 C7 C12orf57

Column: RA-016-D5RA09017B-s001.pdf-13-C33
Genes (6): POLR3E CD82 MIEN1 CNOT11 SSNA1 POLR3F

Column: RA-016-D5RA09017B-s001.pdf-16-F2
Genes (8): F10 F7 F8 F5 F3 F11 F9 F2

Column: RA-016-D5RA09017B-s001.pdf-16-F5
Genes (8): F9 ATP5PF F8 F11 F5 F12 MAMLD1 F10
